Gene lists read by software from the paper's tables and supplementary files (Rummagene). Names were converted to human gene symbols, whatever the organism studied; row order is not kept.

Genes (5): RPS17, RPS18, RPS19, RPS20, RPS23
Column: ANIE-65-e9519061-s001.pdf-0-Unnamed_6

Paper: PMC13725554
